Paper: PMC11254503
Source: Rummagene, which extracts columns of genes from supplementary tables. Genes are given as human symbols even where the study used another organism, and not in the table's order.

Column: main.nxml-Table_1-Target_Gene
Genes (10): ADAM9 CCN1 E2F1 FAIM2 HDAC2 IL6 PHLPP2 SIRT1 SNAI1 TNFRSF1A
